Paper: PMC5037889
Source: Rummagene, which extracts columns of genes from supplementary tables. Genes are given as human symbols even where the study used another organism, and not in the table's order.

Column: 13223_2016_Article_152.nxml--Gene
Caption: in nine genes were found to be associated with ABPA (p < 0.05, Table **4**)  SNPs associated with ABPAGenotypeADORA2ADECTIN1IL13IL17AIL4RMBL2PLATPLGTLR3
Genes (9): CLEC7A, PLAT, PLG, TLR3, ADORA2A, IL4R, IL17A, IL13, MBL2
